Source: Rummagene, which extracts columns of genes from supplementary tables. Genes are given as human symbols even where the study used another organism, and not in the table's order.

Genes (60): AMPD2, APH1A, ATP6V0E1, AZIN1, BACH2, CHD1, CHMP4B, CITED2, CSF3R, CTSS, CYB561A3, DHRS7, DUSP1, DYNLL1, DYNLT1, FMNL1, FTL, G6PD, HACD4, HLA-C, HLA-DPA1, HLA-DQA1, HSPB1, IER5, IL32, IRF2BPL, IST1, ITGB2, JARID2, KLRC3, KRTCAP2, LILRA5, MEF2C, MXD1, NELL2, NFKBIE, NOP10, NR4A2, PGAM1, PTGDS, RGS19, RPL8, RPS3A, RPS5, S1PR1, SDF2L1, SEC62, SEMA4D, SKIL, SPON2, STX10, TBCB, TNFSF10, TPRA1, UAP1, UBE2I, UBXN11, UQCR10, UQCRQ, ZBTB1
Column: main.nxml-Table_1-gene

Genes (1389): AAMP, ABCA1, ABHD17A, ABI3, ABLIM1, ABRACL, ACSL1, ACSM3, ACTB, ACTG1, ACTR3, ADAM15, ADAM8, ADI1, ADISSP, ADM, AFF3, AFF4, AGTRAP, AHNAK, AHSA1, AIF1, AKR1C3, ALDH2, ALDOA, ALOX5AP, AMPD2, ANAPC11, ANKRD10, ANKRD33B, ANKRD37, ANKRD44, ANP32A, ANTKMT, ANXA1, ANXA11, ANXA2, ANXA4, ANXA5, ANXA6, AP1S2, AP2M1, AP2S1, APBB1IP, APH1A, APMAP, APOBEC3A, APOBEC3C, APOBEC3G, APRT, AQP3, AQP9, AREG, ARF4, ARF5, ARHGAP24, ARHGAP30, ARHGAP45, ARHGDIB, ARHGEF1, ARID5A, ARIH1, ARL4C, ARL5B, ARL6IP4, ARL6IP5, ARLN, ARPC1A, ARPC1B, ARPC2, ARPC3, ARPC5, ARRDC2, ARRDC3, ASAH1, ASCL2, ASGR1, ASH1L, ATF3, ATF4, ATG2A, ATP13A3, ATP1A1, ATP1B3, ATP2A3, ATP2B1, ATP5F1A, ATP5F1B, ATP5F1C, ATP5MC1, ATP5MC2, ATP5MC3, ATP5MF, ATP5MJ, ATP5PB, ATP5PF, ATP6AP2, ATP6V0B, ATP6V0C, ATP6V0D1, ATP6V0E1, ATP6V1F, ATP6V1G1, ATP8A1, ATRAID, ATXN7, AURKAIP1, AVPI1, AZIN1, B2M, B4GALT1, BACH1, BACH2, BAG3, BASP1, BAX, BCAP31, BCAS2, BCL2A1, BCL2L11, BCL3, BCL7A, BCL7C, BCL9L, BEST1, BHLHE40, BID, BIRC3, BLOC1S2, BLOC1S4, BLVRA, BLVRB, BRD2, BRK1, BSG, BST2, BTF3, BTG1, BTG2, BTG3, BTN3A2, C12orf75, C1orf162, C5AR1, CACYBP, CALHM6, CALM2, CAMK4, CAP1, CAPG, CAPN2, CAPNS1, CAPZA2, CARD16, CBR1, CCDC107, CCDC167, CCDC85B, CCL20, CCL3, CCL3L3, CCL4, CCL4L2, CCL5, CCND3, CCNDBP1, CCNH, CCNI, CCNL1, CCNT1, CCS, CCT4, CCT6A, CD14, CD180, CD1D, CD2, CD247, CD27, CD28, CD300A, CD302, CD37, CD3D, CD3G, CD40, CD44, CD48, CD52, CD55, CD63, CD68, CD69, CD74, CD79A, CD79B, CD83, CD8A, CD8B, CD96, CD99, CDA, CDC123, CDC40, CDC42, CDC42EP3, CDC42SE2, CDCA7L, CDKN1A, CDKN2AIP, CDKN2D, CEBPB, CEBPD, CELF1, CELF2, CEMIP2, CFL1, CFP, CHCHD10, CHCHD2, CHD1, CHD2, CHMP1B, CHMP2A, CHMP4B, CHORDC1, CHPT1, CIAO2A, CIAO2B, CIRBP, CIRSR, CISD3, CITED2, CKLF, CKS2, CLEC2B, CLEC4A, CLEC7A, CLIC1, CLIC3, CLK1, CLNS1A, CLTA, CMC1, CMC2, CMPK1, CMSS1, CMTM6, CMTM7, CNBP, CNOT6L, COA3, COBLL1, COMMD6, COMMD7, COMT, CORO1A, CORO1B, COX4I1, COX5A, COX5B, COX6A1, COX6B1, COX7A2, COX7A2L, COX8A, COXFA4L3, CPPED1, CPVL, CREBRF, CREM, CRIP1, CRTAP, CRTC3, CSF3R, CSK, CSKMT, CSRNP1, CST3, CST7, CSTB, CTBP2, CTDSP1, CTNNB1, CTSB, CTSC, CTSD, CTSH, CTSS, CTSW, CTSZ, CWF19L2, CX3CR1, CXCL8, CXCR4, CXXC5, CYB561A3, CYB5A, CYB5D1, CYBA, CYBB, CYC1, CYCS, CYRIB, CYTIP, DAD1, DBI, DCTN2, DCTN6, DCXR, DDIT3, DDIT4, DDOST, DDX21, DDX24, DDX39B, DDX3X, DEGS1, DENND3, DHRS4, DHRS7, DHX36, DNAJA1, DNAJA4, DNAJB1, DNAJB4, DNAJB6, DNTTIP2, DOK2, DRAP1, DSE, DUSP1, DUSP10, DUSP2, DUSP23, DUSP5, DUSP6, DYNLL1, DYNLRB1, DYNLT1, EAF1, EAF2, ECH1, EEF1A1, EEF1B2, EEF1D, EEF1G, EEF2, EFHD2, EGR1, EHD1, EHD3, EID1, EIF1, EIF2AK3, EIF3E, EIF3F, EIF3K, EIF3L, EIF4A1, EIF4A2, EIF4A3, EIF4E2, EIF5, EIF6, ELL2, ELMO1, ELOB, EMC6, EMD, EMP3, ENC1, ENHO, ENO1, EOMES, EPSTI1, ERGIC3, ERN1, ERP29, ETF1, ETHE1, ETS2, ETV3, ETV6, EZR, FAM110A, FAM177A1, FAU, FBXL5, FBXW5, FCER1G, FCGR3A, FCGRT, FCN1, FCRL6, FCRLA, FGFBP2, FGL2, FGR, FIBP, FIS1, FKBP11, FKBP1A, FKBP2, FKBP8, FMNL1, FNBP1, FNIP1, FNTA, FOLR3, FOS, FOSB, FOSL2, FOXO3, FPR1, FTH1, FTL, FUNDC2, FYB1, G0S2, G3BP2, G6PD, GABARAP, GABARAPL1, GABARAPL2, GADD45A, GADD45B, GADD45G, GADD45GIP1, GALNT2, GAPDH, GAPT, GBP1, GCA, GCH1, GDI2, GEM, GEMIN7, GIMAP1, GIMAP4, GIMAP7, GLIPR1, GLIPR2, GLRX, GLRX5, GLTP, GMFG, GNA13, GNAI2, GNAI3, GNAS, GNB2, GNG10, GNG5, GOLGA4, GPAA1, GPBAR1, GPBP1, GPCPD1, GPR18, GPSM3, GPX1, GPX4, GRN, GSTK1, GSTP1, GTF2B, GUK1, GZF1, GZMA, GZMB, GZMH, GZMK, GZMM, H1-10, H1-3, H1-4, H2AC25, H2AC6, H2AX, H2AZ1, H2AZ2, H2BC11, H3-3A, H3-3B, H4C3, HACD4, HADHA, HAPSTR1, HAVCR2, HBEGF, HBG2, HBP1, HCLS1, HCST, HDAC1, HDDC2, HEBP1, HEBP2, HECA, HENMT1, HERPUD1, HES1, HIF1A, HIGD2A, HINT1, HIP1R, HLA-A, HLA-B, HLA-C, HLA-DPA1, HLA-DPB1, HLA-DQA1, HLA-DQB1, HLA-DRA, HLA-DRB1, HLA-DRB5, HLA-E, HLA-F, HMGN3, HMOX1, HMOX2, HNRNPF, HNRNPH1, HNRNPU, HOPX, HSD17B11, HSP90AA1, HSP90AB1, HSPA1A, HSPA1B, HSPA4, HSPA5, HSPA6, HSPA8, HSPA9, HSPB1, HSPD1, HSPE1, HSPH1, HVCN1, ICAM1, ICAM2, ICAM3, ICOS, ID2, ID3, IDH2, IDI1, IER2, IER3, IER5, IER5L, IFI16, IFI30, IFI35, IFI44L, IFI6, IFIT2, IFIT3, IFITM1, IFITM2, IFITM3, IFNG, IFNGR1, IFRD1, IGFBP7, IGLL5, IGSF6, IKZF3, IL10RA, IL16, IL2RG, IL32, IL4R, IL6R, IL6ST, ILF3, ILK, IMP3, IMPA2, IMPDH1, INPP5D, INSIG1, INTS6, IRF1, IRF2, IRF2BP2, IRF2BPL, IRF4, IRF7, IRS2, ISG20, IST1, ITGA4, ITGAX, ITGB1, ITGB2, ITGB7, ITM2B, ITPRIP, IVNS1ABP, JAM3, JARID2, JMJD6, JMY, JOSD1, JTB, JUN, JUNB, JUND, KDELR1, KDM6A, KDM6B, KIAA0040, KIF2A, KIR2DL3, KIR3DL1, KIR3DL2, KLF10, KLF2, KLF4, KLHDC3, KLHL24, KLRB1, KLRC2, KLRC3, KLRF1, KLRG1, KMT2E, KRT10, KRTCAP2, KXD1, LAIR2, LAMTOR1, LAMTOR2, LAMTOR4, LAP3, LAPTM5, LAT, LAT2, LBH, LBR, LCK, LCP2, LDHA, LDHB, LEF1, LENG8, LGALS1, LGALS2, LGALS3, LILRA2, LILRA5, LILRB1, LIMD2, LIMS1, LITAF, LMAN2, LPCAT1, LRPAP1, LRRC25, LRRC8C, LSM10, LSM2, LSM4, LSM6, LSP1, LST1, LTA4H, LTB, LUC7L2, LY6E, LY86, LY9, LYAR, LYN, LYPD3, LYPLA1, LYPLA2, LYSMD2, LYZ, M6PR, MACROD2, MAFB, MAFF, MAFG, MANBA, MAP2K3, MAP3K2, MAP3K7CL, MAP3K8, MAPK6, MAPK8IP3, MAPKAPK3, MARCKSL1, MAT2A, MAT2B, MBNL1, MBNL2, MCL1, MDH2, MDM4, MECP2, MED10, MEF2C, MEF2D, MEGF9, MESD, METRNL, METTL9, MGST3, MICOS10, MIDEAS, MIDN, MIEN1, MIF, MLEC, MLLT6, MNDA, MNT, MOAP1, MPEG1, MPG, MRPL14, MRPL18, MRPL20, MRPL34, MRPL36, MRPL41, MRPL43, MRPL51, MRPS12, MRPS18B, MRPS23, MRPS24, MRPS34, MRPS6, MS4A6A, MS4A7, MSANTD3, MSL2, MSRB1, MT-ATP6, MT-ATP8, MT-CO1, MT-CO2, MT-CO3, MT-CYB, MT-ND1, MT-ND2, MT-ND3, MT-ND4, MT-ND4L, MT-ND5, MTCH2, MTDH, MTHFR, MTMR6, MTPN, MX1, MXD1, MYADM, MYDGF, MYL12A, MYL12B, MYL6, MYLIP, MYO15B, MYO9B, MYOM2, MZT2B, NAA38, NAAA, NAB2, NABP1, NAF1, NAGK, NAMPT, NAPA, NCBP2AS2, NCF1, NCF2, NCOR2, NCR3, NDEL1, NDFIP1, NDRG1, NDUFA1, NDUFA3, NDUFAB1, NDUFB10, NDUFB11, NDUFB2, NDUFB5, NDUFB7, NDUFB9, NDUFC1, NDUFC2, NDUFS2, NEDD8, NEK1, NELL2, NFATC2, NFE2, NFE2L2, NFKB1, NFKB2, NFKBIA, NFKBID, NFKBIE, NFKBIZ, NGRN, NHERF1, NICOL1, NKG7, NKRF, NKTR, NLRC5, NLRP1, NOP10, NOP53, NOP56, NPC2, NPM1, NR1D2, NR4A1, NR4A2, NR4A3, NRG1, NSG1, NSMCE3, NSUN6, NUDT16, NUFIP2, NUP214, NUP98, NXF1, NXT1, OAS1, OAZ1, OGA, OGT, OLIG1, OLR1, OPN3, ORAI1, OSBPL8, OSER1, OSM, OST4, OSTC, OSTF1, OXNAD1, PA2G4, PABPC1, PABPC4, PARK7, PARP1, PBXIP1, PCBP1, PCBP2, PCMT1, PDCD5, PDCD6, PDE4B, PDE4D, PDE4DIP, PDIA3, PDIA6, PDLIM2, PELI1, PER1, PF4, PFDN5, PFKFB3, PFN1, PGAM1, PGD, PGK1, PGLS, PHACTR1, PHF12, PHF3, PHLDA1, PHLDA2, PHLDB3, PHPT1, PID1, PIGBOS1, PIK3CD, PIK3IP1, PIK3R1, PILRA, PIM2, PIM3, PKM, PLAAT4, PLAUR, PLBD1, PLD4, PLEK, PLEKHF2, PLEKHG1, PLEKHO1, PLEKHO2, PLIN2, PLK3, PLPP5, PMAIP1, PNP, PNPLA8, PNRC1, PNRC2, POLD4, POLR1F, POLR2B, POLR2E, POLR2I, POU2F2, PPBP, PPCS, PPIB, PPIF, PPP1CA, PPP1CB, PPP1CC, PPP1R15A, PPP1R18, PPP1R2, PPP1R7, PPP2R1A, PPP4C, PPP4R3A, PPT1, PRDM1, PRDM4, PRDX1, PRDX2, PRDX3, PRDX5, PRELID1, PRF1, PRKCA, PRMT1, PRMT2, PRMT9, PRR13, PRR7, PRSS23, PSAP, PSMA5, PSMA7, PSMB1, PSMB10, PSMB2, PSMB3, PSMB6, PSMB8, PSMB9, PSMD7, PSMD8, PSMD9, PSME1, PSME2, PTAFR, PTBP1, PTCH2, PTGDR, PTGDS, PTGER2, PTGER4, PTGES3, PTMA, PTP4A1, PTP4A2, PTPN6, PTPRC, PTPRCAP, PTPRE, PTS, PURB, PXN, PYCARD, PYURF, QRSL1, RAB1B, RAB20, RAB24, RAB27A, RAB30, RAB31, RAB32, RAB3D, RAB5IF, RABAC1, RABGGTB, RAC2, RALGAPA1, RALGDS, RANBP2, RAP1A, RAP1B, RASA3, RASD1, RASGEF1B, RASSF5, RBBP7, RBKS, RBM25, RBM38, RBM39, RBM8A, RBX1, RCC2, RCN2, RCOR1, RCSD1, REC8, REEP5, REL, RELB, RELT, RER1, RGCC, RGS1, RGS16, RGS19, RGS2, RHOA, RHOB, RHOC, RHOG, RHOH, RNASEK, RNF130, RNF138, RNF167, RNF19B, RNF220, RNF7, RNH1, RNMT, RP9, RPL10, RPL10A, RPL11, RPL17, RPL19, RPL21, RPL23, RPL27A, RPL3, RPL36A, RPL37, RPL38, RPL39, RPL5, RPL6, RPL7, RPL7A, RPL8, RPLP0, RPLP1, RPN1, RPS10, RPS13, RPS14, RPS18, RPS2, RPS21, RPS26, RPS27, RPS27A, RPS27L, RPS3, RPS3A, RPS4X, RPS5, RPS6KA1, RPS7, RPS8, RPSA, RSRC2, RSRP1, RTRAF, RUBCNL, RUNX3, RYBP, S100A10, S100A11, S100A4, S100A6, S100A8, S100A9, S1PR1, S1PR4, SAMD9L, SAMHD1, SAMSN1, SARAF, SAT1, SATB1, SC5D, SCAMP2, SCAND1, SCIMP, SCML1, SCO2, SDCBP, SDF2L1, SEC11A, SEC61B, SEC62, SEL1L3, SELENOH, SELENOW, SELPLG, SEMA4D, SEPTIN7, SERBP1, SERF2, SERINC1, SERINC5, SERPINB1, SERPINB6, SERPINB9, SERPINE1, SERTAD1, SET, SF1, SF3B1, SF3B2, SF3B5, SFPQ, SGK1, SH2D1B, SH3BGRL3, SH3BP5, SH3TC1, SHISA5, SIAH2, SIT1, SKIL, SLBP, SLC11A1, SLC16A3, SLC20A1, SLC25A3, SLC25A37, SLC25A5, SLC25A6, SLC2A3, SLC35B2, SLC38A1, SLC38A2, SLC3A2, SLC43A2, SLC49A4, SLC5A3, SLC7A5, SLC7A7, SLFN5, SMCO4, SMDT1, SNAI1, SNAPIN, SNF8, SNRNP70, SNRPA1, SNX10, SNX17, SNX2, SNX6, SNX9, SOCS1, SOCS3, SOD2, SON, SP3, SPAG9, SPCS1, SPCS2, SPG21, SPIB, SPN, SPOCK2, SPON2, SQOR, SQSTM1, SREK1, SRGN, SRI, SRP14, SRP9, SRSF11, SRSF2, SRSF5, SRSF7, SRSF8, SRSF9, SSBP4, SSH2, SSNA1, SSR2, ST13, STAB1, STARD3NL, STAT1, STAT3, STIP1, STK17A, STK17B, STMP1, STUB1, STX10, STXBP2, SUN2, SUPT4H1, SUPT6H, SYK, SYNE2, SYNGR1, SYNGR2, TADA3, TAF10, TAF1D, TAF4B, TAGAP, TAGLN2, TALDO1, TAMALIN, TAP1, TBC1D7, TBCB, TC2N, TCEA1, TCF25, TCL1A, TCP1, TECR, TENT5A, TENT5C, TEX264, TFRC, TGFB1, TGFBR2, TGIF1, THAP11, THBS1, THEMIS2, THOC7, TIGIT, TIMM13, TIMM17A, TIMP1, TIPARP, TIPE2, TKT, TLE4, TLN1, TM9SF2, TMBIM4, TMC8, TMED9, TMEM123, TMEM14C, TMEM176A, TMEM176B, TMEM179B, TMEM219, TMEM259, TMEM35B, TMEM50A, TMSB10, TMSB4X, TNF, TNFAIP2, TNFAIP3, TNFRSF1A, TNFSF10, TNFSF12, TNFSF13, TNFSF13B, TNFSF14, TNFSF9, TOMM22, TP53INP1, TPI1, TPRA1, TPST2, TRA2B, TRADD, TRAF3IP3, TRAPPC1, TRAPPC5, TRIR, TRMO, TRMT112, TSC22D2, TSC22D3, TSC22D4, TSEN34, TSPO, TSPYL2, TSTD1, TTC19, TTC38, TUBA1A, TUBA1B, TUBA4A, TUBB4B, TUFM, TWF2, TXK, TXN, TXNDC17, TXNIP, TXNL4A, TYROBP, U2AF1, UAP1, UBB, UBC, UBE2B, UBE2D3, UBE2I, UBE2J1, UBE2J2, UBE2L3, UBE2L6, UBL5, UBXN11, UCP2, UNC93B1, UPP1, UQCR10, UQCR11, UQCRC1, UQCRFS1, UQCRQ, USP36, USPL1, UTS2, VAMP2, VAMP5, VAMP8, VASP, VEGFA, VIM, VNN2, VPREB3, VPS37B, VSIR, WASF2, WDR1, WDR74, WDR83OS, WSB1, XAF1, XBP1, XRCC5, YES1, YIF1A, YME1L1, YPEL3, YPEL5, YTHDC1, YWHAB, YWHAH, YWHAZ, ZBP1, ZBTB1, ZBTB38, ZBTB43, ZC3H12A, ZC3HAV1, ZEB2, ZFAND2A, ZFAND5, ZFP36, ZFP36L1, ZFP36L2, ZNF106, ZNF207, ZNF267, ZNF331, ZNF683, ZNF706
Column: mmc1.xlsx-Table_S1-gene

Paper: PMC11532255
